Paper: PMC10663741
Gene lists read by software from the paper's tables and supplementary files (Rummagene). Names were converted to human gene symbols, whatever the organism studied; row order is not kept.

Column: mmc2.xlsx-Primers_for_SybrGreen_qPCR-Gene
Caption: the LP induction stage of differentiation respectively. Growth media and supplements are listed on **Table S1**  Table S1. Additional experimental information such as growth media, supplements, antibodies and primers used in this study
Genes (12): SFTPC, SCGB1A1, SFTPB, MUC5AC, FOXA2, AFP, GAPDH, PAX6, NKX2-1, CXCR4, SOX17, PAX8

Column: mmc7.xlsx-Sheet1-gene
Caption: as NKX2-1, IRX3, and HNF1B, and FGB was exclusively increased along the two trajectories (**Table S7**)  Table S7. Average expression of cells per bin ranked by adjusted p-value from the diffxpy analysis across the lung and hepatocyte trajectory, related to Figure 4
Genes (1296): PFDN1, TGFB2, WWTR1, FSTL1, NACC1, DNAJA1, RFC4, FABP1, SEMA3E, CXADR, OSR2, H3-3A, DARS1, DAAM1, RBMS1, CHST9, ILRUN, CER1, TNRC6C, WLS, PCNA, LUC7L3, PWP1, IK, TOB2, NREP, CFL1, DHCR24, GRHL1, CCT6A, XPR1, SGK1, EGLN3, AMOT, PARK7, IBTK, RRM2B, PIERCE1, PIGX, SURF4, ERMP1, GBA2, SLC7A8, HNRNPM, TPM3, SPINT2, AHNAK, AMDHD1, LARS1, PIK3R1, GALNT14, HP1BP3, ANXA4, CORO2A, SHH, SPARC, ARHGAP26, C1orf35, ACSF2, EPB41, EMC4, CNTNAP2, TLN1, KCTD12, CASK, SERPINE2, APOB, DSG2, EIF3M, OSTF1, KPNB1, LIG1, THBS1, HSPG2, SNRPF, BAMBI, ACTB, UPP1, KRI1, PLCL1, SLC16A1, EID1, HAS2, TPM1, GPRIN3, PDIA3, ZNF385B, ZNF587, DNAAF11, P3H4, ANKRD11, PRODH, FZD4, PTAR1, TPST1, RAD23B, SOX21, TPI1, MMP15, ASRGL1, PSMA7, SCN9A, TRIM69, USP48, NAA38, COX5A, TFDP1, BORCS7, ETV1, SLC1A3, ANGPT1, RGS5, STOML2, FAT1, GPRIN2, LAMA1, DNMBP, TMEM185A, RIPPLY3, TXNIP, CDK4, GLS, RAB2A, FURIN, SLC16A14, CDK2, GLRX, TMEM127, CCND1, MLLT11, OGT, FOS, GAPDH, RBX1, PODXL2, AEN, RBPJ, NUP37, SERPINH1, SH3KBP1, BEX5, NES, ZNF384, EIF2A, ZNF33A, ACTG1, ZNF503, CLDN19, NMNAT1, RYK, DENND2C, GALNT3, SVBP, SLC15A1, TFF1, LIN7A, YTHDF1, CHCHD6, NRP1, IRS2, MOV10, KLF5, RNF135, CNN3, HHIP, ARSI, DOP1B, DCTN3, MED13L, MAPK10, MAGI1, PNPT1, IDH1, COLEC12, AKAP9, MYL3, ATP6V1A, PPP1R15A, NHERF1, RBP1, PRIM1, POTEC, MYOF, LRAT, CDC123, MYO1B, GJA4, PTPN5, SLC39A5, KRT8, RHOB, ANO10, PAFAH1B3, B3GALT1, HELZ, MYL12A, TUBB2A, ADAMTS9, RNF138, LYRM4, REPS1, USP1, UTP11, PMS2, COPS3, CDH8, ALCAM, SC5D, STX2, ZC2HC1A, CFTR, CRYM, DKK1, SLC7A7, CDKN1C, POMP, COL11A1, LDHA, ELF1, MIF, CFAP221, PPA1, EIF4EBP2, CHMP3, G3BP1, FBLN2, RNF11, FGB, PLCH1, NOSTRIN, APOA1, SACK1F, LRATD2, ELP2, NBPF1, LYRM2, PIGZ, ANP32A, KRT23, NIBAN1, LAS1L, FRZB, VCAN, TTC4, AASDHPPT, MED4, WSB1, HEBP2, GNB2, GTF2F2, VKORC1, TXN, SMO, NBAS, S100A10, KPNA5, PFDN5, RDH11, FRMD4B, MACF1, EPS15, RNF170, LRRFIP1, LRRC42, XPO6, BIRC6, NOLC1, ACLY, ZNF823, TAGLN, NDUFA6, PBX3, WDR83OS, GOLGA8B, PATJ, RHOC, RIMS1, HSD17B14, BTF3, ATP6V1D, RFC2, DLG5, CSNK2A1, TTLL1, MMP11, PTPN23, VDAC3, ZNF608, MARCKS, MARCHF2, BAX, IFT52, FKBP3, ARHGAP10, NEURL1B, SOX6, SIPA1L2, DDX6, ECPAS, TBC1D8B, GALNT10, VPS35, ALDOA, STRA6, TRMT112, ABCA1, SERPINF1, ANXA11, NLGN4X, WWOX, CST4, SLC35D3, PHIP, MFGE8, ANO6, PPP2R5C, SOX4, NME7, RAB3B, TMEM258, ARG2, TUBB, KRT18, MBNL3, SP5, EEA1, GCC2, TM4SF18, HMOX1, NMU, TMSB15A, MBIP, APLP2, PDCD7, HIRA, SYT17, POLR1D, KIF21A, TSPAN18, OVOL2, USP9Y, ASGR2, GLDC, LRRC69, PSTPIP2, SEPTIN9, CLDN18, UGDH, NENF, GOLGA8A, ADD3, COCH, KPNA1, CRABP2, AHCY, ZNF385D, FKBP7, PHGDH, CEP126, PAK4, TENT5C, PITX2, COL4A1, ZNF600, TAF10, MYL6, TMEM237, GOLIM4, REEP6, ESRRG, ROBO2, DNAJC3, KIF9, TDP2, SPTBN1, SMARCB1, TBX3, DSP, OCA2, HYCC1, SYNE1, SPART, MDK, IGFBP6, MRPL47, HTR1D, SAT1, BCAT1, LIN28A, DIO2, UBA52, FAM193B, PTMA, GOLM1, GSTM3, NIPA1, DMD, STK17A, GNPTAB, IMPDH2, CPVL, CDH6, KIAA1217, PLK1, ATF5, SH3BP5, COMMD3, VDAC2, DNAJC9, BIK, SHISA3, TBCE, JUP, FTSJ3, CENPF, CAPNS1, B3GNT2, JUN, TES, SCD5, GLUL, RC3H1, PCYT2, ATG2B, FRMD4A, CALM3, HNRNPDL, GSKIP, PEX7, GNAI1, SOX9, ARL6IP5, PDGFRA, CST3, HNRNPC, CCDC77, LRRC75A, NMB, AREG, NEU1, HNRNPA1, KLF8, GPC3, CKB, POLE3, AFP, C12orf75, CDH3, DAP, SPINK1, APOA2, PSMB7, IFITM3, SMC6, MOB4, TRIB2, TNNT1, FN1, PIK3C2A, CNKSR2, THYN1, EHD1, UCHL1, AKR1D1, C6orf141, TFPI, KHSRP, BCLAF1, CAB39, SORL1, FGFR1, NLGN1, CEP76, PDLIM1, PSMB4, FSHR, SIK1, PELO, NEFL, CDYL2, BASP1, FMO5, SOX17, OCIAD2, PDE10A, KDM1B, RNF43, GATA3, NAALAD2, RCN1, SRP9, LIMCH1, PSME1, CFAP298, FBXL6, TRIM38, ADAM28, PTP4A1, ID1, RCN2, ACTN1, NCAM1, NIN, RAN, ZNF790, CCDC141, NPM1, PTGR1, ECHDC2, EDN1, GK, NME4, RANBP1, CCDC50, STX10, RELN, MAP2, FGFR2, RUFY1, PKDCC, CRIP2, CFL2, SLC4A8, ATG4C, HABP2, CTSC, RAP1A, ARPC5, ELAVL2, FREM2, PPM1H, FGA, CHCHD10, SSRP1, SSBP2, HSP90AB1, MSMO1, UBTD1, NTN1, PSMB1, ATP1B3, CFLAR, TMED9, KIT, FBXW4, TLE1, RSPO3, CADM1, GLI3, TRIM6, PNN, PAK2, CLGN, MEIS2, RNASE1, PSD3, TSN, HOOK3, SYT6, HDAC2, HTATSF1, EZH2, ZNF714, C9orf78, SPTLC3, ITLN1, CA10, DYRK2, WDR82, CCDC88C, ITGB1, SLC35F4, SMARCA5, EEF1A1, SCD, NELFA, SNRPN, BEX2, HES1, C1RL, DACH1, ISY1, OXCT1, CCDC125, PLOD2, PDIK1L, RASSF8, ACTN4, RACK1, ZNF615, ZFAND6, PCDHB2, ZRANB2, CIART, PHF6, NLRP1, HIF1A, AFF4, THSD7A, RBIS, HNF4A, CYP4X1, ATP2B1, ANKRD36, PDP1, SLC25A36, SNRPD2, TCEA3, SRSF7, DDX18, FBXL7, RAMP1, DLK1, ETFB, CD74, ENO1, MBNL1, CYP1B1, HNRNPH1, RASSF6, PCDH15, GJA1, HADHB, DACT1, GCNT1, SORCS1, PCDH17, HNRNPR, PDGFA, CALD1, SLC22A17, PLEKHA5, BNIP3, PLEKHG3, DUT, CSNK2A3, GNG2, YWHAQ, MYH10, DOK6, ERVMER34-1, MVD, MITD1, SLC22A3, APMAP, TTR, MXD4, SKP1, FAM107B, SNRPD1, DEMA1, LCP1, S1PR3, GNB4, NBL1, SATB1, KRT19, PDZD8, RAB11FIP5, INPPL1, RAPGEF2, HSPE1, SLC2A1, CFAP91, TONSL, BZW2, PYGB, BEX3, MIB2, MFAP2, ACP3, KITLG, CPN1, SHROOM4, IGDCC3, DUSP4, CRCP, LRRIQ1, DSC2, PTN, FAM161A, KIFC2, PPM1B, PRSS35, PDGFD, CXXC5, EPS8L2, SDR39U1, CTHRC1, STX3, MRPS31, PPP6R3, IGF2, NCOA7, AMACR, RAMAC, SOX12, MDM2, PARP1, TRMU, TMEM14B, GIPC1, SOAT1, FRAT2, TBCA, PMS1, DPP4, DLGAP2, JCAD, APCDD1, HACD3, UBE2C, TMEM50A, PXDN, PMM1, GALM, TPBG, PDCD5, MAN1A2, JARID2, DDX39A, PCDH10, PLK2, COPS5, SEPTIN6, PACRGL, ABRACL, RNF5, SOD1, SLC7A2, SLC25A1, GHITM, PALD1, PDE6D, CALU, C8orf33, PHLDA3, SLC19A3, APLF, CDO1, SLC39A7, SELENOP, GHR, PCDH7, TLN2, TLE4, PPP1R14B, SPINDOC, PHACTR2, GRB14, BCOR, AFF2, CLDN4, TPD52L1, KBTBD2, IRX3, EDN3, SPX, ZFP42, LGALS3, API5, H3-3B, MCC, PRR13, POLB, PCOLCE, COG3, HNRNPA3, DTX4, DPYSL3, LIFR, ZNF513, PIEZO2, PRDX6, ZNF23, FAM168A, ATP6V1G1, S100A11, COX7B, EIF3H, PRTG, THRB, VEGFA, NOP56, SPATA7, DCUN1D4, APOM, SREBF2, IHH, PSMD11, RSL1D1, SAR1B, IFI16, RANGRF, KHDRBS2, PDZRN3, CPM, GLRX5, FAM162B, LGR4, FBXO38, SBNO1, HILPDA, SYTL2, GATA4, SAMHD1, MIX23, MAN2A1, BTBD3, ALPK3, MAP1B, MRPL21, MYO9A, WIPF3, SLC44A1, PDE4D, RESF1, TMEM141, SMYD2, YEATS4, STARD7, TPRG1L, S100A6, SMARCE1, HMGA1, DPP7, ITM2C, ACOX2, ZNF219, NACA, CYP26A1, RALGPS2, MDM4, PDIA6, DNASE1, TMEM123, PSMC1, LGR5, RNPS1, DECR1, METRN, SLC39A10, ITIH5, ANXA3, C5, ARL4A, DST, TCF4, CD47, GLTP, NELL2, CD34, SOX2, HOMER1, SLC2A3, NUCB2, PTBP1, MITF, SRP14, TRIM45, PXK, PRDX2, XRN2, MPC1, HNRNPA2B1, MCRIP1, SEMA3C, FAAP24, DCAF6, ARHGAP21, ZNF521, CRKL, ZNF611, NUBP1, CPSF4, SORD, CHST15, FAU, DDIT4L, KCTD1, GLYCTK, POFUT2, MAP3K8, UGCG, MPC2, ZNF486, OMA1, MIA3, MMRN1, FMO1, IGF2BP3, MAPK8, CAPZB, RCOR2, RAB25, ZNF71, ZBED1, MND1, GNG12, CCDC88A, CALM1, BCR, ECHDC1, PLPP2, EDF1, GON7, CBLB, LSAMP, BMP7, TALDO1, BICD1, KIAA2013, ZNHIT6, ITGA9, PROX1, NBPF10, PDGFC, EXOSC8, SLC25A29, AK9, LBH, CDKN1A, FGF5, OPN3, SUCLG1, HIC2, FABP5, TET1, NUP214, CD200, SYNE2, CMBL, PRDM1, GPN3, GPATCH4, KIAA1586, STK3, ARFGAP1, S100A14, ITGB8, BIN1, FGG, SPAG9, POP1, CIAO2B, YWHAE, STT3B, DDB2, RAP2A, WWC2, GAMT, FAM234B, FARP1, DLL1, USH1C, FGFR3, HMGN1, TMEM150C, DOCK3, USP22, PGP, SEPTIN11, RAB29, CUL2, COMMD7, NPC2, CYRIB, ENO3, WNK2, SLC35E1, CASP10, NADK2, SEC11C, DNAJC19, NPIPB5, PSMD7, NEDD4L, FST, B4GALT6, CYTL1, SEMA6D, CAPN2, PSMB5, ANKMY2, PKP2, STAMBPL1, RRP15, GINS2, ST13, WIPI1, PCSK5, LRRN3, PDXK, SLC6A6, KIF1C, SLC30A10, COX4I1, CXCR4, NDUFB9, FBLN7, C14orf132, ECE1, ROR1, HNRNPU, QPRT, ZNF813, APOE, BCS1L, IGFBP5, CAPN12, ACSL1, PPIA, NABP1, DDOST, GNPDA1, KMT5A, KCNH2, PEBP1, SBSPON, COL4A6, GATA6, EXPH5, CHCHD2, DPY19L1, SSBP3, AXIN2, LRATD1, SDCBP, HPF1, HADHA, BUB1B, MNAT1, SOSTDC1, TRIM24, CCND2, SH3YL1, IFT81, HLA-A, ADSS2, SDK2, TMA16, AKAP12, SMAP1, MYBL2, SEMA6A, JAM3, CARD10, LPAR2, B4GALT4, TAF1B, LMNB2, ALDH7A1, MARCHF1, ACO2, C3, GCFC2, CNTN4, CREG2, ADAMTS1, ABL1, RHOBTB3, SELENON, COL4A5, HLA-DPB1, PABIR3, SMAD1, PDE11A, WNT5A, MBNL2, LAMB1, UBE2K, SAFB, ZNF124, OS9, FLRT2, ROR2, HSPB1, SMIM30, NUAK1, RGS2, DPYSL5, WFDC2, NR6A1, TMED4, ARHGAP5, RAB15, TUBA1C, ITGB5, RBMX, PARP14, PRSS1, COXFA4, NUP155, CDH2, ESD, COL19A1, TPM4, S100A13, CACHD1, HMGB3, POLD3, H4C3, FLRT3, GABRB2, HINT1, ITLN2, RABL6, HLA-DOA, LRRFIP2, DCP1A, AGL, B2M, SMAD9, CFAP68, GSTA2, LMO2, C1orf21, CST1, EIF1, FZD2, NT5C2, MLEC, NOP10, SPG11, ZNF761, FGD6, USP27X, MAP4K4, EPCAM, STC2, IRX5, SLC37A4, SAXO6, EEF1B2, RHPN2, IGF1, FZD8, TOMM20, SV2A, GNG5, STMN1, ST3GAL1, DENND10, NDUFS5, TMEM64, TBCB, GADD45GIP1, PSMD6, PLD3, NDUFS4, HNMT, PHF14, MFF, SAMD8, FTL, TMEM229A, DHRS7, SPATA17, SH3RF2, XIAP, PCDH11X, HSPA12A, GSN, UACA, ZNF525, DNAJC17, MYG1, VPS29, SSBP1, DPYSL2, GLIS3, KDELR2, ENKD1, TLE5, ZMAT2, SHISA9, IER5, SLC26A2, COL18A1, HPGD, PLIN2, S100A16, B4GALT1, HMGB1, H2AZ1, CDK14, DPPA4, MECOM, CELF4, WNK1, DYNLT1, RECQL4, LRP2, BRD3OS, GLCCI1, ITSN2, FMC1-LUC7L2, CHST3, WWC3, NAE1, SULF2, SYT4, JTB, LRRC75B, KCNJ16, ZFR, KCTD15, MYCN, SLC39A14, C6orf132, EGFLAM, DNAJC7, PSMA3, HSPH1, HES6, CCDC92, CCM2, AK4, ZNF430, TRIM2, TMCO1, BMP5, RAPGEF1, IFT57, EIF3F, PCP4, SHPRH, NT5DC1, DAZAP2, PRMT3, ZNF331, ANKRD30B, PTTG1IP, COL4A2, RFC3, HMGN2, METTL25B, SLC39A6, SMU1, CBX5, NKX2-1, CALM2, HSPA13, PABPC4L, TOMM7, GINS1, CLNS1A, ATP5PD, EPHB6, TTN, LAMTOR5, FTH1, DYNLT3, XPA, HNRNPAB, POC1B-GALNT4, PABPC5, SUMO1, KCNJ3, FOXRED2, PRR27, NPFFR2, LAPTM4B, EDA, IFT20, ADGRG6, COP1, FASN, MORF4L1, SLC7A11, ANKRD1, CDX2, MYO10, SGIP1, STEAP1, ZNRF3, ALDH1A1, FREM1, ERBB4, PTDSS2, CPXM1, TCOF1, CFAP36, FNDC3A, SMIM24, GCSH, HMGN3, ARL15, HNF1B, AKR1B1, RBM47, PSMA4, XRCC6, AHSA1, TSPAN13, RRBP1

Column: mmc4.xlsx-markers_table_FE_ELP_stage-gene
Caption: LPs seemed to be represented by clusters 1 and 10 (Figures S2E and S2F; **Table S4**)  Table S4. Marker gene expression based on the Louvain cluster in scRNA-seq data
Genes (457): SUCLG1, VCP, GOLM1, DIO2, FRMD4B, CNTNAP2, HSP90AB1, LGR4, RPS14, MYL9, KRT18, DST, IGFBP5, CCNI, RPS8, FTL, ATP5MK, MAGED1, GPC3, TMEM141, BAX, RABL6, LIN28A, SF3B6, RPS15, IGF1, SOX11, TFAP2A, B2M, FZD5, ANKRD1, MRS2, MT-ND1, NACA, TAGLN, HMGN2, PERP, RPS27, ENSA, RPL38, POLR2L, MYL6, VCAN, PDIA3, TPM1, RPL34, SET, NDUFS5, GAMT, HMGN3, S100A6, RPL37A, RPS19, LGI2, FADS2, LSAMP, CCND2, IRX5, FBLN2, RPL7, CDV3, IGDCC3, RPL12, PSMB7, KIF21A, KTN1, SFRP1, MAF, HNRNPC, HSP90B1, RANBP1, MT-ND5, CKB, HNRNPAB, CERS6, SERPINF1, MT-CYB, PABPC1, RPL39, ANXA5, ELL2, RPS7, TMSB4X, TXN, SERF2, FASN, CRIPTO, FAU, RPL23, HNRNPU, SULF2, ALCAM, ATP1B1, SLIRP, CALM3, RPS6, MAP2, PROM1, HOOK3, GLUL, RPL13A, MARCKS, FGB, MYL3, CCKBR, PSMD1, CASK, RPS2, SLC39A14, RHOA, TUBB2A, TRIM71, COX7A2, RPL19, TTC3, FN1, HNRNPDL, FTH1, ADD3, GSTA2, MT-CO2, HMGB1, ANXA2, FAM184A, LGALS3, CFDP1, TPD52L1, FLRT3, RPL3, RPL11, ERBB4, ZFP36L2, APLP2, COX7C, MYL12A, SELENOW, MECOM, RPS25, SLC16A1, EEF1A1, SLC2A3, ASPH, RPL13, RPS9, SRP14, LDHB, MTTP, DEK, UBL5, RPS3, RPS4X, MICAL1, KDELR2, WFDC2, BEX1, HSPA5, TMEM123, PLEKHA5, HMGA1, RGS2, RPL18, TPM3, OTX2, NAA38, RPL4, PDHA1, HLA-C, KLF6, SEPTIN11, ZNF611, RPLP1, NDUFB2, TMSB15A, TNC, OLFML3, YTHDC1, EIF3A, BCAT1, P4HB, RPL35A, GATA3, RPL15, FABP5, SOD1, CALD1, MT-ND3, RPL27, SOX4, MORF4L1, HAS2, RPLP0, TRIM24, PAPSS1, HMGCS2, RPS23, TDRD7, BAMBI, IGFBP6, PRTG, PTCH1, MT-ATP6, MDK, COLEC12, RPL10A, IQGAP1, HACD3, FOXA1, PRDX1, RPL31, MCC, ATP5MC3, EFNB2, COXFA4, SMC6, CTSV, SEC63, MT-ND4L, RPL23A, RPL17, NPM1, HSP90AA1, AKAP12, GAPDH, ACTB, PPDPF, PCDH7, PSMD11, MT-CO1, L1TD1, LYPD6B, KRT19, TMED9, LBH, DHCR24, FILIP1L, RPL5, COL4A1, RBM47, ANP32B, PHACTR2, EIF4B, RHOC, RPS5, RPL6, MEIS2, SOX17, IER5, NAP1L1, RAB17, MT-ATP8, NENF, S100A10, PHLDA1, COX5B, EPSTI1, GOLIM4, HSPE1, CCND1, RPS16, NHERF1, NUCLEOLIN, LDHA, TTR, PRDX6, NT5C2, CAST, UACA, AGL, IWS1, DNAJC15, S100A14, SNRPD1, UBA52, ACTG1, GLRX5, TXNRD1, EEF1B2, RPS18, UBAP2, RPL10, RPL22, APOA1, PRDX5, COL18A1, ZFHX3, FDFT1, ATP5MG, PITX2, RPS12, HES1, SERPINH1, RPL37, HLA-B, MIF, CADM1, CCDC34, SMAGP, CXCL14, ODC1, PRSS35, SSBP3, RPS27L, PXDN, S100A16, RESF1, AMOT, DYNLL2, YWHAZ, PHIP, CD63, RPS21, RPL36A, CENPF, RAN, PTMA, GOLGB1, AHNAK, TPT1, ABRACL, TTN, RPS3A, RPL32, RSPO3, COL2A1, RPL41, HNRNPA1, GNB4, MAP1B, MFGE8, TUBA1B, MT-ND2, COX6C, MT-CO3, APOC1, MPC2, CST1, PTP4A1, SLC25A6, ATP5ME, APOE, RPS28, LIFR, LAMA1, PRKDC, NRP2, CITED2, ANKRD11, RTN4, PSMA7, YWHAE, TNNT1, LAPTM4B, LAMB1, MSMO1, PSMB4, SORBS2, RPL21, REXO2, PDCD4, FAM107B, SALL4, ITSN1, CDH2, RPS29, ATP5IF1, GSTO1, LY6E, VIM, DDX21, MT-ND4, NQO1, UCHL1, ANXA3, KITLG, STMN1, RBP1, CRABP2, NEU1, CDX2, EID1, NT5DC1, SCD, POMP, RPL24, ATP5MC2, RACK1, CALM1, WLS, DYNLT1, SLC31A1, RPL26, HMGN1, RPS27A, BMP2, PSAP, RAB3B, MAN2A1, SEC61B, UBB, CST3, ARL4A, DSP, TOMM7, PTPN13, IRX3, APOB, RPL30, PTN, RPL35, RPL7A, CYP1B1, RPL18A, EIF5B, TUBA1A, RRBP1, VCL, S100A13, H2AZ1, PLIN2, HNRNPA2B1, RPSA, SHISA2, RPS15A, H4C3, ITGB1, APOA2, BTF3, TUBA1C, NES, BASP1, PTGR1, SYNE2, GSTP1, RPL27A, RHOBTB3, GOLGA4, PFN1, RPS20, SC5D, NREP, SNRPD2, CALR, TMSB10, BEX3, RPS11, RPLP2, RPS13, SLC25A29, ZFP36L1, NOP10, EIF4G2, RPL14, PPIA, RPS24, SERBP1, LAMTOR4, KPNB1
